Paper: PMC3229689
Source: Rummagene, which extracts columns of genes from supplementary tables. Genes are given as human symbols even where the study used another organism, and not in the table's order.

Column: v1.xml-Table_II-Gen
Genes (16): GPM6B, SBF1, RAD1, MLPH, SRRM2, HOXA5, MAP3K7, HOXA9, ARHGAP4, HOXA11, INPP5D, MSX2, BMP2K, HOXA10, HOXB13, CFTR

Column: v1.xml-Table_III-Gen
Genes (39): GPX7, SERINC3, FUT8, ZCCHC24, REG1A, SPTLC2, REG3A, FOXD1, LY6G6D, DYNLRB1, SPAG16, NR1H4, HOXC6, ZNF331, MSX2, YWHAB, NCOA6, DBNDD2, PDGFA, FGD1, PLAGL2, ADAM28, HDGFL3, ZBTB25, EREG, YLPM1, STAU1, DPM1, DDX27, HOXB13, ATP5F1E, L1TD1, ST6GAL1, DLST, POFUT1, DIDO1, ASXL1, DUSP4, PPP1R3D

Column: v1.xml-Table_IV-Gen
Genes (50): SPAG16, DELE1, ATP9A, DCHS1, AGO3, IGF1R, TPMT, FHL2, MSX2, RALGAPB, CSNK1E, PLBD1, HOXC6, PTN, INSL5, CEP170B, HOXA11, ASMTL, CLDN8, FOXA1, MAP3K7, DPM1, MAP3K9, HOXA5, UBXN7, CSE1L, HOXB13, CYP3A7, ASXL1, SBF1, EREG, ARHGAP4, PLAGL2, DIO2, SOD2, MLPH, CFTR, WASF3, L1TD1, GPM6B, ADCY6, AP1B1, ZNF331, PTHLH, CYP3A5, PALM2AKAP2, HOXA10, HOXA9, EPHA3, N4BP1
